Paper: PMC7529871
Gene lists read by software from the paper's tables and supplementary files (Rummagene). Names were converted to human gene symbols, whatever the organism studied; row order is not kept.

Column: v1.xml-Table_1-PRMT_enzyme
Genes (9): CARM1 PRMT1 PRMT2 PRMT3 PRMT5 PRMT6 PRMT7 PRMT8 PRMT9
